Gene lists read by software from the paper's tables and supplementary files (Rummagene). Names were converted to human gene symbols, whatever the organism studied; row order is not kept.

Genes (10): BLK, C11orf21, C12orf42, CR2, CYP26B1, ELANE, KLHDC8A, KRTAP10-8, OTOF, TMEM132E
Column: ijms-26-00679.nxml-Table_2-Gene

Genes (10): ALOX15B, AZGP1, DCXR, DNAH5, FASN, HIPK2, NCAPD3, SLC39A6, SORD, STEAP2
Column: ijms-26-00679.nxml-Table_3-Gene

Paper: PMC11765751
